Paper: PMC8529992
Source: Rummagene, which extracts columns of genes from supplementary tables. Genes are given as human symbols even where the study used another organism, and not in the table's order.

Column: Table_2.docx-0-Name
Caption: were stained with a panel of fluorochrome-conjugated antibodies for flow cytometry as described in **Supplementary Table 2**  Click here for additional data file
Genes (10): BTLA, CCR7, CD274, CD40, CD80, CD83, CD86, CXCR3, PTPRC, THBD
